Paper: PMC13720089
Source: Rummagene, which extracts columns of genes from supplementary tables. Genes are given as human symbols even where the study used another organism, and not in the table's order.

Column: 41467_2026_78034_MOESM1_ESM.pdf-1-Protein
Genes (33): CCL11 CCL2 CCL22 CCL3 CCL4 CCL7 CD163 CD27 CD40LG CX3CL1 CXCL1 CXCL10 CXCL13 CXCL9 EGF FGF2 FLT3LG ICAM1 IL10 IL13 IL15 IL17A IL2 IL3 IL4 IL5 IL6 IL7 IL9 TNFRSF1A TNFRSF1B TNFSF13B VEGFA
